Paper: PMC7157566
Gene lists read by software from the paper's tables and supplementary files (Rummagene). Names were converted to human gene symbols, whatever the organism studied; row order is not kept.

Column: vetsci-07-00014.nxml--Pattern_Recognition_Receptor_PRR_Class
Caption: areas for further research that may enhance the understanding of PRR functions and evolution (**Table 1**)  Comparison of the pattern recognition receptors (PRR) and their ligands between human and birdsTLR2t1/TLR1t1, TLR2t1/TLR1t2, TLR2t2/TLR1t1TLR2/TLR1TLR3TLR4/MD-2TLR5TLR7non-functionalTLR21TLR15RIG-IMDA5LGP2DDX1/DDX21/DHX36DDX3DDX23DDX24DDX60DDX41DHX36AbsentOASLcGASSTINGERADpHnRNPA2B1
Genes (16): DDX23, DDX24, DDX3X, DDX41, DDX60, DHX36, DHX58, DHX9, IFI16, IFIH1, RECQL, TLR3, TLR5, TLR7, TLR8, TLR9

Column: vetsci-07-00014.nxml--Human
Genes (14): AIM2, DDX23, DDX24, DDX3X, DDX41, DDX60, DHX36, DHX58, IFIH1, RIGI, STING1, TLR3, TLR5, TLR7

Column: vetsci-07-00014.nxml--Chicken
Genes (13): DDX23, DDX24, DDX3X, DDX41, DDX60, DHX36, DHX58, IFIH1, OASL, STING1, TLR3, TLR5, TLR7

Column: vetsci-07-00014.nxml--Duck
Genes (14): DDX23, DDX24, DDX3X, DDX41, DDX60, DHX36, DHX58, IFIH1, OASL, RIGI, STING1, TLR3, TLR5, TLR7
